Gene lists read by software from the paper's tables and supplementary files (Rummagene). Names were converted to human gene symbols, whatever the organism studied; row order is not kept.

Genes (7): UCHL1 DLEC1 SHISA3 DAPK1 ZNF671 CDKN2A ITGA4
Column: 12672_2024_Article_1242.nxml-Table_2-Study

Paper: PMC11343961
